Paper: PMC4499809
Gene lists read by software from the paper's tables and supplementary files (Rummagene). Names were converted to human gene symbols, whatever the organism studied; row order is not kept.

Column: srep12130-s1.doc-0-Unnamed_0
Caption: Supplementary Information
Genes (16): RPS18 RPS15 RPS20 RPS5 RPS21 RPS28 RPS16 RPS19 RPS13 RPS25 RPS24 RPS27 RPS23 RPS17 PSMD1 RPS26
